Source: Rummagene, which extracts columns of genes from supplementary tables. Genes are given as human symbols even where the study used another organism, and not in the table's order.

Genes (48): GSN, HPR, ALB, C3, C4B, CLU, AMBP, APOA1, APOH, AHSG, IGLL5, PZP, PLG, F2, FGB, APOE, SERPINA3, HRG, APOC3, SERPINF2, AZGP1, CP, HBB, CFH, TF, FGG, A1BG, ORM1, SERPINA1, C4A, PON1, ITIH1, APOD, C1QC, APOA2, HPX, SERPINC1, FGA, SERPING1, HBA1, ORM2, HP, APOC1, GC, KNG1, JCHAIN, APOA4, VTN
Column: 44323_2024_20_MOESM1_ESM.docx-2-Gene_Names

Paper: PMC11762406
